Paper: PMC12477407
Gene lists read by software from the paper's tables and supplementary files (Rummagene). Names were converted to human gene symbols, whatever the organism studied; row order is not kept.

Column: JIMR-2025-5547701.nxml-Table_1-Gene
Genes (8): APOD, DPT, GAPDH, OGN, MXRA5, BGN, C1QTNF3, THY1
